Paper: PMC10788626
Gene lists read by software from the paper's tables and supplementary files (Rummagene). Names were converted to human gene symbols, whatever the organism studied; row order is not kept.

Column: jir-17-191.nxml-Table_1-Target_Name
Genes (5): CD3D, GAPDH, IL2RG, MS4A6A, NCF2
